Paper: PMC7982650 (part 23 of 45)
Source: Rummagene, which extracts columns of genes from supplementary tables. Genes are given as human symbols even where the study used another organism, and not in the table's order.

Column: Data_Sheet_2.xlsx-Table_S6-Unnamed_10
Caption: (Ishigaki et al., 2020). The details of the two GWAS data are provided in **Supplementary Table 1**  Click here for additional data file
Genes (1933): A4GALT, ABCA10, ABCA9, ABI2, ABI3BP, ACKR4, ACTA2, ACTB, ACTG1, ACTG2, ACTN1, ACTN4, ACVR2A, ACVRL1, ADAM12, ADAM19, ADAM33, ADAM9, ADAMTS1, ADAMTS10, ADAMTS12, ADAMTS14, ADAMTS15, ADAMTS2, ADAMTS3, ADAMTS4, ADAMTSL1, ADAMTSL2, ADAMTSL3, ADARB1, ADCY3, ADD1, ADD3, ADGRA2, ADGRB2, ADGRD1, ADGRF5, ADGRL3, ADRA2A, AEBP1, AFAP1, AFAP1L2, AGTRAP, AHDC1, AHI1, AHNAK, AHNAK2, AK5, AKAP12, AKAP13, AKT3, ALDH1A3, ALDH1L2, ALDOA, ALKAL1, ALLC, AMIGO2, AMOTL1, AMOTL2, ANGPT1, ANGPTL1, ANGPTL2, ANK2, ANK3, ANKIB1, ANKRD10, ANKRD11, ANKRD36C, ANKRD6, ANKS3, ANO1, ANO4, ANTXR1, ANTXR2, ANXA1, ANXA11, ANXA2, ANXA5, ANXA6, AOC3, AOPEP, AP2M1, AP3M2, AP3S1, APBA2, APBB2, APCDD1, APCDD1L, APLNR, APOBEC3C, APOD, APOL1, APP, ARB2A, ARF4, ARGLU1, ARHGAP1, ARHGAP10, ARHGAP15, ARHGAP18, ARHGAP23, ARHGAP24, ARHGAP29, ARHGAP42, ARHGAP44, ARHGDIA, ARHGEF10, ARHGEF17, ARHGEF25, ARHGEF33, ARID5B, ARL1, ARL13B, ARL2, ARL2BP, ARL3, ARL6IP5, ARL9, ARLN, ARMC9, ARMH4, ARPC2, ARSI, ARSJ, ARSK, ART4, ARVCF, ASAP1, ASAP2, ASPA, ASPN, ATF4, ATL1, ATN1, ATP10A, ATP10D, ATP2B4, ATP6V1B1, ATP8A2, ATP8B2, ATRAID, AXL, AZI2, B3GALNT1, B3GALT4, B3GNT9, BACE2, BAD, BASP1, BATF3, BBLN, BBOF1, BBX, BCAR1, BCL7C, BDH2, BDKRB1, BDNF, BEAN1, BEND6, BHLHE22, BICC1, BICD1, BICD2, BMERB1, BMP1, BMP4, BMP5, BMPR1A, BMPR1B, BMPR2, BNC2, BNIP3L, BOC, BPI, BRD3OS, BRINP1, BRK1, BSG, BST1, BST2, BTG3, C11orf87, C11orf96, C12orf57, C12orf75, C19orf53, C1QTNF1, C1QTNF2, C1QTNF4, C1QTNF6, C1QTNF7, C1R, C1S, C1orf122, C1orf198, C1orf21, C1orf54, C22orf31, C2CD2, C2orf81, C3orf80, C5orf15, C5orf46, C7, C8orf34, C8orf58, C8orf88, CABCOCO1, CACNA1C, CACNA2D1, CACNB4, CADPS, CALD1, CALHM2, CALHM5, CALM1, CALM2, CALU, CAMK1G, CAMK2D, CAMLG, CAMTA2, CAP1, CAPN2, CAPNS1, CARMIL1, CATSPERT, CAV1, CAV2, CAVIN1, CAVIN2, CAVIN3, CAVIN4, CBLB, CBR3, CBX3, CBX6, CBY1, CC2D2A, CCBE1, CCDC102A, CCDC102B, CCDC146, CCDC184, CCDC28B, CCDC3, CCDC71L, CCDC74A, CCDC8, CCDC80, CCDC82, CCDC85B, CCDC89, CCDC90B, CCL11, CCL19, CCL2, CCL21, CCL26, CCN1, CCN2, CCN4, CCN5, CCND1, CCND3, CCNI, CCPG1, CCSER2, CD151, CD248, CD276, CD59, CD63, CD81, CDC42BPA, CDC42EP1, CDC42EP3, CDC42EP5, CDC50A, CDH11, CDH13, CDH19, CDH6, CDIPT, CDK14, CDK2AP1, CDK4, CDKN2B, CDR2L, CDX1, CEMIP, CENPP, CEP112, CEP126, CEP15, CERCAM, CFAP251, CFAP300, CFAP36, CFAP97, CFH, CH25H, CHD9, CHIC2, CHID1, CHMP3, CHMP5, CHN1, CHPF, CHPF2, CHST1, CHST12, CHST14, CHST2, CHST3, CHSY1, CHSY3, CIBAR1, CILP, CILP2, CIMAP1B, CIRBP, CISD1, CKAP4, CLDN11, CLEC11A, CLEC2B, CLEC3B, CLIC1, CLIC4, CLIP3, CLMP, CLSTN1, CLSTN2, CLSTN3, CLTB, CMKLR2, CMTM3, CNN1, CNN2, CNN3, CNPY4, CNRIP1, CNTN4, CNTNAP1, COG6, COL10A1, COL11A1, COL12A1, COL13A1, COL14A1, COL15A1, COL16A1, COL18A1, COL1A1, COL1A2, COL3A1, COL4A1, COL4A2, COL4A3, COL4A4, COL5A1, COL5A2, COL5A3, COL6A1, COL6A2, COL6A3, COL6A5, COL8A1, COL8A2, COLEC10, COLEC11, COMMD6, COMP, COPS6, COPS8, COPS9, COPZ2, CORIN, CORO2B, COX7A1, COXFA4L2, CPE, CPED1, CPNE1, CPQ, CPXM1, CPXM2, CRABP2, CRACD, CREB3L1, CRIM1, CRIP1, CRIP2, CRISPLD2, CRLF1, CRTAP, CRYAB, CSF1, CSGALNACT2, CSRP1, CST1, CST2, CST3, CST4, CSTPP1, CTBP2, CTDNEP1, CTDSP2, CTDSPL, CTF1, CTHRC1, CTIF, CTRB2, CTSC, CTSK, CTSO, CUEDC2, CUX1, CXCL12, CXCL14, CYB5R3, CYBRD1, CYGB, CYP1B1, CYP2U1, CYP7B1, CYS1, CYTH3, CZIB, DAAM1, DAAM2, DAB2, DACH1, DACT1, DACT3, DAD1, DAP, DAPK3, DBN1, DCBLD1, DCBLD2, DCLK1, DCLK2, DCN, DCTD, DCTN2, DCTN3, DCTN6, DDAH2, DDB2, DDR2, DDX24, DDX5, DEF8, DEGS1, DENND2A, DENND2B, DEPP1, DESI2, DGUOK, DIO2, DKK3, DLC1, DLG4, DLGAP4, DMAC1, DMPK, DNAH2, DNAJB5, DNAJC18, DNM3, DOCK1, DOCK6, DOK5, DOK6, DPEP1, DPP7, DPT, DPYSL2, DPYSL3, DPYSL4, DSE, DSEL, DST, DSTN, DTWD1, DTX1, DTX3, DUSP14, DUT, DYNC1I1, DYNC1I2, DYNC1LI2, DYNC2H1, DYNLL1, DYNLT1, DZIP1, DZIP1L, EBF1, EBF2, ECE1, ECM1, ECM2, ECRG4, EDF1, EDIL3, EDN3, EDNRA, EDNRB, EEA1, EEF1A1, EEF2, EFEMP1, EFEMP2, EFHD1, EFNB3, EFS, EGR1, EGR2, EHD2, EHD3, EID1, EIF2S2, EIF3F, EIF4A1, EIF5A, ELAPOR2, ELK3, ELN, ELOB, ELOVL4, EMID1, EMILIN1, EMP1, EMP3, ENC1, ENDOD1, ENG, ENO2, ENOX1, ENPEP, ENTPD1, EPAS1, EPB41L2, EPDR1, EPHA3, EPHB3, EPN2, EPS8, ERFE, ERG, ERLEC1, ESYT2, ETV1, EVA1B, EVC, EVI5, EXT2, EXTL2, F2R, F2RL2, F3, FAAP20, FAIM2, FAM114A1, FAM124A, FAM13C, FAM153A, FAM162B, FAM180A, FAM228A, FAM228B, FAM229B, FAM3C, FAM43B, FAM89B, FAP, FARP1, FAS, FAT1, FAT3, FAT4, FBLIM1, FBLN1, FBLN2, FBLN5, FBN1, FERMT2, FEZ1, FGF1, FGF7, FGFR1, FHL2, FHL3, FHL5, FHOD1, FIBIN, FIGN, FILIP1, FILIP1L, FKBP10, FKBP11, FKBP14, FKBP1A, FKBP7, FKBP9, FLRT2, FLYWCH2, FMO2, FMOD, FN1, FNDC1, FNDC10, FOS, FOSB, FOXC2, FOXF1, FOXF2, FOXL1, FOXP1, FOXS1, FRG1, FRMD4A, FRMD6, FRZB, FSCN1, FSTL1, FSTL3, FUT4, FUT8, FXYD1, FXYD6, FZD1, FZD2, FZD7, FZD8, G0S2, G6PC3, GABARAPL2, GABBR1, GADD45A, GADD45B, GAL3ST4, GALNT1, GALNT11, GALNT16, GALNT17, GALNT5, GAP43, GAREM2, GAS1, GAS6, GAS7, GASK1A, GATA6, GBP3, GCC2, GDF5, GDF6, GDNF, GEM, GFPT1, GFPT2, GGT5, GINM1, GJA4, GJC1, GLB1L, GLG1, GLI1, GLI2, GLI3, GLIPR1, GLIPR2, GLIS2, GLIS3, GLRB, GLS, GLT8D1, GLT8D2, GLTP, GNA11, GNA14, GNAS, GNB4, GNG11, GNG12, GNPDA2, GOLGA2, GOLGA8O, GOLIM4, GOLM2, GOLT1B, GPBAR1, GPC1, GPM6A, GPR153, GPR161, GPR176, GPR180, GPR68, GPRC5A, GPX7, GPX8, GREM1, GRIN2D, GRK4, GRK5, GSC, GSG1L, GSN, GSTM3, GSTM5, GSTP1, GTF2E2, GUCY1A1, GUCY1A2, GUCY1B1, GXYLT2, GYPC, H2AJ, HAND2, HAPLN3, HAS1, HAS2, HCAR1, HCFC1R1, HDAC7, HDDC2, HDGFL3, HDLBP, HEG1, HES1, HES4, HEYL, HGF, HHIP, HHIPL1, HIC1, HILPDA, HIPK4, HIVEP3, HK1, HLX, HMCN1, HMG20B, HMGB1, HMGCLL1, HOPX, HOXA2, HOXA3, HOXB2, HOXB3, HOXB4, HOXB5, HP1BP3, HSBP1, HSD11B1, HSD11B1L, HSPA12A, HSPA2, HSPB1, HSPB2, HSPB6, HSPB8, HSPG2, HTR2A, HTR2B, HTRA1, HTRA3, HYCC1, IAH1, ICMT, ID3, ID4, IFFO1, IFI16, IFI27, IFI27L2, IFI6, IFIT2, IFIT3, IFITM1, IFITM2, IFITM3, IFNGR2, IFT22, IFT46, IFT52, IFT57, IGDCC4, IGF1R, IGFBP2, IGFBP3, IGFBP4, IGFBP5, IGFBP6, IGFBP7, IGFL2, IHO1, IKBIP, IKZF4, IL11, IL15RA, IL17B, IL1R1, IL33, IL33R, IL34, IL6, IL6ST, IL7, ILK, IMPDH2, INAFM1, INHBA, INMT, INPP4B, INSRR, IP6K2, IQGAP1, IRAG1, IRF2BPL, IRX2, ISCU, ISLR, ISLR2, ISYNA1, ITGA1, ITGA10, ITGA11, ITGA2, ITGA3, ITGA9, ITGAE, ITGAV, ITGB1, ITGB1BP1, ITGB5, ITGBL1, ITM2B, ITM2C, ITPR1, ITPRIPL2, JADE1, JAG1, JAM3, JCAD, JMJD8, JUNB, KANK2, KATNAL1, KAZALD1, KAZN, KCNE4, KCNG1, KCNK6, KCNMB4, KCNS3, KCTD1, KCTD10, KCTD11, KCTD12, KCTD17, KDELR1, KDELR2, KDELR3, KIAA0040, KIAA0408, KIAA1755, KIF26B, KIF5B, KIF7, KIFBP, KIRREL1, KLC1, KLF7, KLF9, KLHL29, KLHL35, KRABD1, KRT10, KRT34, KRTAP11-1, L3HYPDH, LAMA2, LAMA4, LAMB1, LAMB2, LAMB4, LAMC1, LAMC3, LAMP1, LAMP5, LAPTM4A, LARP6, LARP7, LASP1NB, LATS2, LAYN, LBH, LCA5, LDAF1, LDB2, LDHB, LEF1, LEPROT, LGALS1, LGALS3, LGALS3BP, LHFPL6, LHX2, LIAT1, LIFR, LIMA1, LIMS1, LIMS2, LMCD1, LMNA, LMO4, LMO7, LMOD1, LNP1, LOX, LOXL1, LOXL2, LOXL3, LOXL4, LPAR1, LPL, LPP, LRP1, LRP10, LRP12, LRRC15, LRRC17, LRRC18, LRRC32, LRRC49, LRRC4C, LRRN3, LSAMP, LTBP1, LTBP2, LTBP3, LTBP4, LUM, LUZP1, LUZP2, LXN, LY6E, LYLDT1, LZTS1, LZTS2, MACF1, MAGEL2, MAGI2, MALRD1, MAML2, MAN1C1, MAP1A, MAP1B, MAP1LC3A, MAP2, MAP3K7CL, MAP4, MAP4K5, MAP7D1, MAP9, MAPK10, MAPK3, MAPRE3, MARCKS, MARCKSL1, MARVELD1, MATN2, MATN3, MBNL2, MBOAT2, MBP, MBTPS1, MCRIP1, MDFI, MDGA1, MDP1, ME3, MED13L, MEDAG, MEF2C, MEGF6, MEIS1, MEIS3, MEOX1, MEST, METRN, METTL9, MEX3B, MFAP2, MFAP4, MFAP5, MFGE8, MGARP, MGAT4C, MGP, MICAL2, MICALL2, MICOS10, MICU3, MIER1, MINDY4, MLF1, MLLT11, MLXIP, MMP11, MMP14, MMP16, MMP19, MMP2, MMP23B, MMP24OS, MMP28, MN1, MOK, MORF4L1, MORN4, MOXD1, MPG, MPHOSPH8, MPRIP, MPV17, MPZL1, MRAS, MRC2, MRFAP1, MRGPRF, MRPL32, MRPL33, MSANTD3, MSC, MSRB3, MT1E, MT1M, MT2A, MTHFD1L, MTHFD2, MTMR2, MTR, MTUS1, MVP, MX2, MXRA7, MXRA8, MYADM, MYH10, MYH11, MYH13, MYH9, MYL12A, MYL12B, MYL6, MYL6B, MYL9, MYLK, MYO10, MYO1C, MYO1D, MYOF, MYOZ1, MYOZ2, N4BP2L2, NAALADL1, NAALADL2, NALCN, NANOS3, NAP1L1, NAP1L5, NAV1, NAV3, NBEA, NBEAL1, NBL1, NBPF1, NCAM2, NCDN, NCK2, NCKAP1, NCKAP5L, NCOR2, NDN, NDRG2, NDUFA11, NDUFS5, NEGR1, NEK11, NENF, NEO1, NES, NEURL1B, NEXN, NFASC, NFIA, NFIB, NFIC, NFIX, NGF, NGFR, NHLRC4, NIBAN2, NICOL1, NID1, NID2, NKD2, NLGN2, NLRP1, NME3, NME4, NNMT, NOP53, NOTCH3, NOX4, NPAP1, NPC2, NPDC1, NPY1R, NPY5R, NR2F1, NR2F2, NREP, NRP1, NRSN2, NRXN2, NRXN3, NSRP1, NT5DC2, NTF3, NTM, NTN4, NTRK2, NUCB1, NUCB2, NUCKS1, NUMBL, NXN, NXNL2, NXPH4, OAT, ODF2L, OGN, OLFM1, OLFML1, OLFML2B, OLFML3, OMD, OMG, OPTN, OR5AU1, ORAI2, OSBPL10, OSBPL5, OSBPL8, OSMR, OSR1, OST4, OSTC, OXTR, P2RX6, P3H1, P3H2, P3H3, P3H4, P4HA1, P4HA2, P4HA3, PACS1, PAG1, PALLD, PAM, PAMR1, PAPLN, PAPPA, PAPSS1, PARD3B, PARK7, PARVA, PBX1, PBX3, PCBP3, PCDH18, PCDH7, PCDH9, PCDHA7, PCDHB12, PCDHB14, PCDHB15, PCDHB16, PCDHB2, PCDHB4, PCDHB7, PCDHGA12, PCDHGB7, PCGF2, PCOLCE, PCSK7, PDE10A, PDE1A, PDE3A, PDE5A, PDE8B, PDGFA, PDGFD, PDGFRA, PDGFRB, PDGFRL, PDIA3, PDLIM1, PDLIM2, PDLIM3, PDLIM4, PDLIM5, PDLIM7, PDPN, PDS5B, PDZD2, PDZRN3, PDZRN4, PEA15, PEAK1, PEAR1, PELO, PFDN1, PFDN5, PFKP, PFN1, PFN2, PGAM1, PGF, PGM3, PGR, PHACTR2, PHACTR3, PHETA2, PHF11, PHLDA1, PHLDA2, PHLDA3, PHLDB1, PHPT1, PHYHIP, PIAS3, PIEZO2, PINLYP, PIP4P2, PIWIL4, PKD1, PKD2, PKDCC, PKIG, PKM, PKNOX2, PLA2G4A, PLA2G5, PLA2R1, PLAAT4, PLAC9, PLAGL1, PLAT, PLAU, PLBD2, PLCD3, PLCXD3, PLD3, PLEC, PLEKHA4, PLEKHG2, PLEKHH2, PLIN3, PLN, PLOD1, PLOD2, PLPP1, PLPP4, PLPPR2, PLSCR4, PLTP, PLXDC1, PLXDC2, PLXNA1, PLXNB2, PLXND1, PMEPA1, PML, PMP22, PNISR, PNMA1, PNMA2, PODN, PODNL1, POFUT2, POGLUT2, POGLUT3, POLR2L, POLR3D, POSTN, PPDPF, PPFIBP1, PPIB, PPIC, PPP1R12A, PPP1R12B, PPP1R13L, PPP1R14A, PPP2CB, PRCD, PRDM5, PRDM6, PRELID3A, PRELP, PRICKLE1, PRICKLE2, PRKD1, PRKG1, PRMT2, PRNP, PROCR, PRPH2, PRR16, PRRX1, PRRX2, PRSS23, PRSS35, PRTFDC1, PSG8, PTCH1, PTEN, PTGDS, PTGER3, PTGIR, PTGIS, PTH1R, PTK7, PTMS, PTN, PTPA, PTPDC1, PTPN13, PTPN14, PTPN21, PTPRA, PTPRN2, PTPRQ, PTPRS, PTTG1IP, PTX3, PURA, PXDN, PYCR1, PYGO1, QPCT, QSOX1, R3HCC1, RAB11B, RAB23, RAB31, RAB34, RAB3IL1, RABAC1, RAC1, RACK1, RAI14, RAPGEF5, RARB, RARRES1, RARS2, RASA3, RASAL2, RASGRP2, RASL11A, RASL11B, RASL12, RBFOX2, RBMS1, RBMS2, RBMS3, RBP1, RBPMS, RBX1, RCAN2, RCN1, RCN2, RCN3, RCVRN, RECK, RECQL, REM1, RERG, REXO2, RFLNA, RFTN1, RFTN2, RGMA, RGS11, RGS16, RGS17, RGS3, RGS4, RGS5, RGS7BP, RHBDF1, RHOA, RHOBTB1, RHOBTB3, RHOC, RHOJ, RHOQ, RIC8A, RILPL1, RIMKLB, RIN1, RIN2, RNASEH2C, RNASEL, RND3, RNF11, RNF112, RNF145, RNF146, RNF150, RNF152, RNF180, RNF24, RNH1, ROBO3, ROR1, ROR2, RORB, RPL10A, RPL11, RPL12, RPL13, RPL13A, RPL15, RPL18, RPL18A, RPL21, RPL24, RPL26, RPL27A, RPL28, RPL29, RPL3, RPL31, RPL32, RPL34, RPL35, RPL35A, RPL36, RPL36AL, RPL37A, RPL41, RPL5, RPL6, RPL7A, RPL9, RPLP2, RPP25, RPS11, RPS13, RPS15, RPS15A, RPS19, RPS2, RPS23, RPS24, RPS25, RPS27, RPS27A, RPS27L, RPS28, RPS3, RPS6, RPS7, RPS8, RPS9, RRAGA, RRAS, RRBP1, RSF1, RSPH9, RSPO3, RSRP1, RSU1, RTN2, RUFY2, RUNX1, RUNX1T1, RUSC2, RWDD1, RXFP1, S100A11, S100A13, S100A3, S100A6, S1PR3, S1PR5, SAMD11, SAMD14, SAMD5, SAR1A, SASH1, SAXO1, SBDS, SBSN, SCARA5, SCARB2, SCARF2, SCD5, SCG2, SCG5, SCGB1D1, SCN7A, SCPEP1, SCRG1, SCRN1, SCT, SCUBE2, SCUBE3, SDF4, SEC23A, SEC24D, SEC31A, SEC61G, SEC62, SEC63, SELENOM, SELENON, SELENOS, SELENOW, SEMA3A, SEMA3C, SEMA3D, SEMA5A, SEMA5B, SERF2, SERINC1, SERPINE1, SERPINE2, SERPINF1, SERPINH1, SERTAD1, SERTAD4, SESN3, SETBP1, SFRP1, SFRP2, SFRP4, SFT2D1, SFXN3, SGCA, SGCB, SGCD, SGCE, SGIP1, SH3BGRL3, SH3GL1, SH3GLB1, SH3PXD2A, SH3RF3, SH3YL1, SHANK1, SHC1, SHC4, SHISA2, SHISA3, SHISA4, SHISA5, SHISA6, SKA2, SKI, SKP1, SLC12A4, SLC12A8, SLC16A4, SLC16A8, SLC1A5, SLC1A7, SLC22A17, SLC24A3, SLC25A12, SLC25A24, SLC25A36, SLC35A1, SLC35F5, SLC37A3, SLC38A2, SLC39A13, SLC39A2, SLC39A6, SLC44A1, SLC44A2, SLC45A1, SLC66A3, SLC6A6, SLC75A1, SLC7A6, SLC9A1, SLC9D1, SLCO3A1, SLFN12, SLIT2, SLIT3, SMAD9, SMARCA2, SMARCD3, SMC4, SMC6, SMCO3, SMG9, SMIM3, SMIM30, SMOC2, SMTN, SNAI1, SNAI2, SNAPC3, SNRNP27, SNRPN, SNTB2, SNX21, SNX9, SOBP, SOCS1, SOCS3, SOCS5, SOD3, SON, SORBS3, SOX6, SOX8, SPARC, SPARCL1, SPART, SPATA18, SPATS2, SPATS2L, SPHK1, SPINK7, SPINT2, SPOCD1, SPOCK1, SPON2, SPRED1, SPRY1, SPRY2, SPRY4, SPSB1, SPTBN1, SRI, SRRM3, SRSF11, SSB, SSBP2, SSC5D, SSH1, SSPN, SSR2, SSR3, ST3GAL4, ST6GAL2, ST6GALNAC6, STARD13, STEAP4, STING1, STMN2, STMN3, STON1, STRA6, STX2, STX8, STXBP5, SULF1, SULF2, SUSD2, SVEP1, SVIL, SYDE1, SYNDIG1, SYNDIG1L, SYNE1, SYNPO, SYNPO2, SYT11, SYTL2, TAFA5, TAGLN, TAGLN2, TANC1, TAX1BP3, TBC1D12, TBCB, TBX18, TBX2, TBXA2R, TCF21, TCF25, TCF4, TCIM, TCTN1, TCTN3, TEAD1, TEAD3, TEKT3, TENM4, TENT5A, TERF2IP, TFPI, TFPI2, TGFB1, TGFB1I1, TGFB2, TGFB3, TGFBI, TGFBR2, THBS1, THBS2, THBS3, THRA, THSD7B, THY1, TIMM22, TIMP2, TIMP3, TINAGL1, TIPE3, TJP1, TLCD3A, TLCD5, TLE4, TLE5, TLN1, TMA16, TMED2, TMED3, TMED9, TMEM100, TMEM109, TMEM119, TMEM121, TMEM128, TMEM132E, TMEM158, TMEM165, TMEM200A, TMEM200B, TMEM200C, TMEM204, TMEM212, TMEM214, TMEM221, TMEM229A, TMEM231, TMEM237, TMEM258, TMEM263, TMEM43, TMEM45A, TMEM50A, TMEM54, TMEM59L, TMEM87A, TMEM87B, TMEM8B, TMEM91, TMEM98, TMF1, TMSB10, TMTC3, TMX3, TNC, TNFAIP6, TNFRSF11B, TNFRSF12A, TNFRSF1A, TNFSF12, TNFSF13B, TNFSF15, TNFSF18, TNFSF4, TNNT2, TNNT3, TNRC6A, TNRC6C, TNS1, TNS2, TNS3, TNXB, TOMM7, TOR4A, TPBG, TPGS1, TPM1, TPM2, TPM4, TPPP3, TPST1, TPT1, TRABD2B, TRAM2, TRAPPC1, TRERF1, TRIB2, TRIL, TRIM22, TRIOBP, TRIP10, TRIP11, TRPA1, TRPC1, TRPC4, TRPC6, TRPV2, TSC22D1, TSHZ3, TSLP, TSPAN2, TSPAN3, TSPAN4, TSPAN9, TSPYL4, TTC3, TTC39B, TTLL7, TUBA1A, TUBB6, TULP3, TUSC1, TUSC3, TWIST1, TWIST2, TWSG1, TXNDC15, TYRP1, UACA, UBE2E2, UBE2Q2, UCHL1, UGCG, UGGT2, ULK2, UNC5B, UNC5C, UPK3BL1, USP22, USP53, UST, VAMP2, VAMP5, VANGL2, VASN, VCAM1, VCAN, VCL, VEGFC, VGLL3, VGLL4, VIM, VKORC1, VMA22, VMP1, VSTM4, WASF2, WASL, WBP1L, WDR41, WFDC1, WFDC10B, WIPF3, WLS, WNT11, WNT2, WNT2B, WNT4, WSB1, WTIP, WWTR1, XAF1, XXYLT1, XYLT2, YAF2, YAP1, YBX3, YIPF2, YIPF5, YWHAG, YWHAH, YWHAQ, ZBTB16, ZBTB4, ZBTB47, ZC2HC1A, ZCCHC24, ZDHHC1, ZEB1, ZEB2, ZFPM2, ZFYVE21, ZKSCAN7, ZMAT3, ZNF106, ZNF135, ZNF215, ZNF25, ZNF287, ZNF358, ZNF428, ZNF439, ZNF462, ZNF469, ZNF532, ZNF559-ZNF177, ZNF580, ZNF660, ZNF665, ZNF677, ZNF70, ZNF703, ZNF704, ZNF83, ZNF853, ZNF880, ZSCAN18, ZSWIM4

Column: Data_Sheet_2.xlsx-Table_S6-Unnamed_11
Caption: (Ishigaki et al., 2020). The details of the two GWAS data are provided in **Supplementary Table 1**  Click here for additional data file
Genes (1929): AASDHPPT, AATF, ABCD4, ABHD10, ABI3BP, ACAP1, ACAP2, ACO2, ACOX3, ACSM3, ACTB, ACTG1, ACTL6A, ACTR1A, ACTR1B, ACTR2, ACTR3, ACTR6, ACYP2, ADAM19, ADAM28, ADAM8, ADAR, ADD3, ADGRE3, ADGRE5, ADGRG5, ADK, ADNP2, ADORA2A, ADPGK, AEN, AFF3, AFG3L2, AGO2, AHSA1, AIM2, AIRIM, AJAP1, AK6, AKAP13, AKIRIN1, AKNA, ALG2, ALKBH4, ALKBH6, ALOX5, ALOX5AP, ALYREF, AMD1, AMER2, AMZ1, ANAPC16, ANAPC7, ANK1, ANKFY1, ANKRD11, ANKRD12, ANKRD13A, ANKRD26, ANKRD33B, ANKRD36B, ANKRD36C, ANKRD37, ANKRD40, ANKRD44, ANP32E, ANTKMT, ANTXR2, ANXA11, ANXA6, ANXA7, AP1G2, AP1M1, AP1S3, AP3M1, APBB1IP, APOBEC3C, APOBEC3D, APOBEC3G, ARAP2, ARCN1, AREG, ARF6, ARFGEF1, ARGLU1, ARHGAP1, ARHGAP15, ARHGAP24, ARHGAP25, ARHGAP30, ARHGAP45, ARHGAP9, ARHGDIB, ARHGEF1, ARID3A, ARID3B, ARID5A, ARID5B, ARIH2, ARL13B, ARL14EPL, ARL2BP, ARL4A, ARL4D, ARL6IP5, ARMH1, ARPC1B, ARPC2, ARPC3, ARSK, ASCC1, ASCC2, ASH1L, ASH2L, ASIP, ASPHD2, ATF6, ATF7IP, ATG101, ATG3, ATG5, ATG9B, ATM, ATP1B3, ATP2A3, ATP2B1, ATP6V1A, ATP8A1, ATR, AURKA, B2M, B3GNT7, B4GALNT4, BACH1, BACH2, BAIAP3, BANK1, BASP1, BAZ1B, BBX, BCAS2, BCAS4, BCL11A, BCL2, BCL2A1, BCL2L11, BCL2L13, BCL7A, BCL7C, BCLAF1, BDP1, BEGAIN, BEND6, BEST1, BET1L, BFAR, BHLHE41, BICD1, BIN2, BIRC2, BIRC3, BIRC6, BIVM, BLK, BLNK, BLOC1S4, BLZF1, BMAL1, BOD1L1, BOLA2B, BRCA2, BRI3BP, BRMS1, BRWD1, BSDC1, BTF3, BTG1, BTG2, BTLA, BTN1A1, BTN2A2, BUD23, BZW2, C10orf105, C11orf24, C11orf58, C11orf71, C12orf42, C16orf54, C17orf107, C17orf75, C19orf25, C1orf52, C22orf39, C2orf69, C6orf120, C7orf57, C9orf72, CA11, CA5A, CA8, CACUL1, CALB2, CALHM6, CALM1, CALM2, CAMK1D, CAMKK1, CAMLG, CAMSAP3, CAND1, CAPG, CAPN1, CAPRIN1, CARD11, CARMIL2, CARNS1, CARS1, CASP4, CASP7, CAST, CBFA2T3, CCAR1, CCDC106, CCDC126, CCDC141, CCDC159, CCDC186, CCDC28A, CCDC32, CCDC66, CCDC68, CCDC69, CCDC71L, CCDC78, CCDC88C, CCDC90B, CCHCR1, CCL17, CCND3, CCNG1, CCNH, CCNI, CCNL1, CCR3, CCR6, CCR7, CCSER1, CCZ1, CD180, CD19, CD1C, CD22, CD27, CD2AP, CD2BP2, CD37, CD44, CD47, CD48, CD52, CD53, CD55, CD69, CD70, CD72, CD74, CD79A, CD79B, CD80, CD82, CD83, CDC16, CDC42SE1, CDC42SE2, CDHR2, CDK10, CDK13, CDK5R1, CDK7, CDKN2D, CDS2, CEBPZOS, CELF2, CENPC, CEP126, CEP164, CEP57, CERK, CERS6, CFAP119, CFAP73, CFL1, CFLAR, CGGBP1, CGRRF1, CHCHD3, CHD1, CHD2, CHERP, CHI3L2, CHLSN, CHML, CHMP1B, CHMP7, CHORDC1, CHRNA1, CHRNA6, CHST10, CHST11, CHST2, CHTF8, CIAO1, CIB1, CIITA, CIRBP, CKLF, CKS2, CLEC2D, CLEC4C, CLIC1, CLIC3, CLINT1, CLIP1, CLK1, CLMB, CLN5, CLN8, CLNK, CLPB, CLSPN, CMC2, CMTM5, CMTM6, CMTM7, CNBP, CNOT10, CNOT11, CNP, CNPY3, CNR2, CNTRL, COA1, COA7, COG1, COL19A1, COL4A3, COL4A4, COL9A2, COMMD10, COMMD6, COMMD8, COMMD9, COPS4, COQ8B, CORO1A, CORO1B, CORO7, COTL1, CPNE5, CPSF4, CR1, CR2, CRACR2A, CRACR2B, CRBN, CREB3L2, CREBBP, CREBZF, CREM, CRIP1, CRLF3, CSDE1, CSF2RB, CSNK2A1, CSRNP1, CSTF3, CTAGE1, CTAGE4, CTBS, CTNNBL1, CTPS1, CTSH, CTSS, CUL2, CUL4A, CUTC, CWC27, CXCR4, CXCR5, CYB561A3, CYB5R4, CYBA, CYCS, CYFIP2, CYLD, CYRIA, CYRIB, CYTIP, D2HGDH, DAPL1, DAPP1, DARS1, DAXX, DAZAP1, DAZAP2, DBNL, DBR1, DCAF10, DCK, DCTN6, DDB1, DDIT4, DDX17, DDX21, DDX23, DDX24, DDX27, DDX39A, DDX5, DDX50, DDX54, DDX6, DEF6, DENND11, DENND1C, DENND3, DENND4A, DERL3, DESI2, DFFA, DGKA, DGKD, DGUOK, DHX16, DHX38, DIABLO, DIAPH1, DICER1, DIPK1A, DIRAS1, DLST, DMAC1, DNAJA1, DNAJB12, DNAJB6, DNAJC15, DNAJC2, DNAJC5B, DNMT1, DNMT3A, DNTTIP2, DOCK10, DOCK2, DOCK8, DOK7, DPF3, DPH5, DPPA4, DPY19L1, DR1, DRAM2, DRD4, DUSP1, DUSP14, DUSP2, DUSP4, DYNC1H1, DYNC1LI1, DYRK1A, DZANK1, EAF2, EBF1, EDC3, EDC4, EEF1A1, EEF1AKMT2, EEF1B2, EEF1D, EEF1G, EEF2, EEF2KMT, EEFSEC, EFCAB9, EFNA4, EHMT1, EHMT2, EIF1, EIF2AK1, EIF2AK3, EIF2AK4, EIF2B1, EIF2B4, EIF2B5, EIF2S1, EIF3D, EIF3E, EIF3F, EIF3H, EIF3L, EIF4A2, EIF4A3, EIF4B, EIF4G2, EIF4G3, EIF5AL1, ELAC2, ELF1, ELL2, ELMO1, ELMOD3, ELOA, ELOVL1, ELP6, EMB, EMC10, EMC6, EMG1, EML2, EMP3, ENTHD1, EPC1, EPHB1, ERCC3, ERF, ERGIC1, ERGIC2, ERICH1, ERP44, ESF1, ETV3, ETV6, EVI2A, EVI2B, EVL, EXD1, EXOC3, EXOC5, EXOSC3, EZR, FAM107B, FAM133B, FAM167A, FAM177A1, FAM177B, FAM184B, FAM204A, FAM221A, FAM25A, FANCD2, FARSB, FASTKD2, FAU, FBH1, FBXO34, FBXO44, FCER1A, FCER2, FCGR2B, FCHSD2, FCMR, FCRL1, FCRL2, FCRL3, FCRL5, FCRLA, FEM1B, FEM1C, FGD2, FGF22, FGF9, FHIP1A, FHL3, FKBP8, FLT3, FLYWCH2, FMNL1, FNBP1, FNBP4, FOSB, FOXJ3, FOXO3, FOXP1, FRAT2, FRYL, FUS, FUT7, FXN, FXYD5, FXYD7, G3BP2, GABARAP, GABPB1, GAK, GALNT2, GALNT3, GALNTL6, GAPT, GARIN2, GATAD1, GATAD2A, GATC, GCC2, GCDH, GCSAM, GDI2, GEMIN7, GFER, GGA2, GHDC, GHRL, GJB2, GLIPR1, GLOD4, GLRX3, GLTP, GMCL1, GMFB, GMFG, GMIP, GMPS, GNA12, GNA15, GNG10, GNG7, GNL1, GNL3, GOLGA1, GOLPH3L, GOLT1B, GORAB, GOSR1, GPAT4, GPATCH2, GPBP1, GPHRB, GPM6A, GPN1, GPN2, GPR132, GPR155, GPR157, GPR18, GPR183, GPR65, GPSM3, GRAP, GRAP2, GRB2, GRK3, GRWD1, GSK3A, GSKIP, GTF2A1, GTF2B, GTF2F2, GTF2H1, GTF2H2C, GTF2H3, GTF3A, GTPBP1, GTPBP4, GUCD1, GUCY2C, GYPE, GZMB, H2AZ1, H2BC21, H3-3B, H3-5, H4C11, H4C3, HABP4, HACL1, HADHA, HAGHL, HAT1, HAX1, HCLS1, HDAC3, HDAC9, HEATR5A, HERC2, HERPUD1, HGS, HIKESHI, HINT3, HIP1R, HIPK3, HIVEP1, HK1, HLA-A, HLA-B, HLA-C, HLA-DMA, HLA-DMB, HLA-DOA, HLA-DOB, HLA-DPA1, HLA-DPB1, HLA-DQA1, HLA-DQA2, HLA-DQB1, HLA-DQB2, HLA-DRA, HLA-DRB1, HLA-E, HMGB1, HMGN1, HNRNPA0, HNRNPA1, HNRNPA2B1, HNRNPD, HNRNPDL, HNRNPF, HNRNPK, HNRNPU, HOPX, HPS1, HSCB, HSF4, HSH2D, HSPA8, HTR3A, HUS1, HVCN1, ICA1, ICA1L, ICAM3, ICE1, ICOSLG, IDI1, IDO1, IER2, IFI16, IFIT1B, IFNAR1, IFNLR1, IFRD1, IFT57, IFT88, IGL, IK, IKZF1, IKZF3, IKZF5, IL10RA, IL10RB, IL16, IL1RAP, IL23A, IL27RA, IL36G, IL6, ILF2, ILF3, ING4, INIP, INPP5D, INTS10, INTS13, INTS14, INTS6, INTS7, IPO9, IQGAP1, IRAG2, IREB2, IRF4, IRF7, IRF8, ISCA1, ISCU, ISG20, ISG20L2, ISY1, ITCH, ITGB1BP1, ITGB3BP, ITGB7, ITPR1, ITSN2, IZUMO4, JAK1, JAK2, JAK3, JCHAIN, JDP2, JMJD1C, JOSD1, JUNB, JUND, KANSL2, KAT2A, KCNG2, KCNH8, KCNK1, KCNK12, KCNK17, KCNN4, KCNQ5, KDM1A, KDM2B, KDM4A, KDM4B, KDM6B, KHDC4, KHDRBS2, KIAA0232, KIF1B, KIN, KLF6, KLHL14, KLHL24, KLHL5, KLHL6, KLHL7, KLK1, KMT2E, KMT5B, KPNA3, KRCC1, KRT5, LAMP3, LAMP5, LAPTM5, LARGE2, LARP1B, LARS1, LAT2, LAX1, LBH, LBHD1, LCLAT1, LCP1, LDAF1, LDHB, LDLRAD4, LENG1, LEO1, LETM2, LETMD1, LHPP, LILRA4, LILRB1, LIMD1, LIMD2, LIN7C, LMNA, LPAR2, LPAR5, LPCAT1, LPIN1, LPXN, LRIF1, LRRC14, LRRC26, LRRC36, LRRC58, LRRC8D, LRRFIP1, LRRK1, LRRK2, LSG1, LSM10, LSM7, LSM8, LSP1, LST1, LTB, LTV1, LY86, LY9, LYN, LYRM1, LYSMD4, LYST, MACC1, MAF1, MAGOH, MAK, MALT1, MAN2B1, MAP1A, MAP1LC3B, MAP2K7, MAP3K11, MAP3K2, MAP3K8, MAP4K1, MAP4K2, MAP9, MAPK1IP1L, MAPRE1, MARCKSL1, MASTL, MAT2A, MATN1, MBD1, MBD3, MBP, MCAT, MCCC1, MCEMP1, MCL1, MCM3, MCM5, MCOLN2, MCTP2, MCUB, MED1, MED10, MED12L, MED17, MED21, MED26, MED28, MED4, MED7, MEF2C, MEI1, METTL18, METTL3, METTL8, MFF, MFNG, MGAT5, MGRN1, MIA, MIA2, MIA3, MICAL1, MIDEAS, MIDN, MIER1, MIF4GD, MIGA1, MIIP, MINK1, MIOS, MIS18BP1, MKLN1, MLYCD, MMADHC, MOAP1, MOB1A, MOB3A, MPG, MPHOSPH8, MPPE1, MPV17L2, MRM3, MRNIP, MRPL30, MRPL32, MRPL38, MRPL42, MRPL48, MRPL49, MRPL50, MRPL9, MRPS7, MRPS9, MRRF, MS4A1, MSL2, MTAP, MTFP1, MTG2, MTHFD1, MTMR6, MTREX, MTRFR, MTRR, MUS81, MX2, MYBL2, MYC, MYCBP2, MYG1, MYL12A, MYL2, MYO19, MYO1G, MZB1, N4BP2L1, N4BP2L2, NAA30, NACA, NACA2, NAE1, NAF1, NAP1L1, NAT1, NAT9, NBEAL1, NBN, NBPF12, NBPF14, NCBP1, NCBP2, NCCRP1, NCF1, NCF4, NCKAP1L, NCOA1, NCOA3, NCOR1, NCR3, NDC1, NDE1, NDRG3, NDUFA7, NDUFAF4, NECAP2, NEK8, NELFCD, NETO1, NFATC1, NFKB1, NFKB2, NFKBIB, NFKBID, NFYA, NFYB, NFYC, NGLY1, NIBAN3, NIN, NIPAL4, NIPBL, NKIRAS2, NKX3-1, NLRP6, NLRP7, NME2, NME8, NOAZFP, NOB1, NOC2L, NOL11, NOP16, NOP53, NOPCHAP1, NOSIP, NPAT, NPIPB11, NPIPB5, NPLOC4, NPM1, NPPA, NPTN, NR3C1, NR4A1, NR4A2, NR4A3, NRROS, NRSN2, NSD3, NSMCE3, NSMCE4A, NSUN5, NT5C, NT5DC1, NT5E, NTNG1, NUBP1, NUCLEOLIN, NUDT21, NUP133, NUP210, NUP54, NUP88, NUP93, NUTF2, OAS1, OAZ1, ODC1, OGA, OGFOD1, OLIG2, OPN3, ORAI2, ORAI3, ORC4, OSBPL10, OSGEP, OTP, OTUD4, OTUD6B, OTULIN, OXCT1, P2RX1, P2RX5, P2RY14, P4HTM, PABIR1, PABPC1, PABPN1, PACSIN1, PADI4, PALM2AKAP2, PAPOLA, PAQR3, PARD6A, PARP1, PARP12, PARP15, PARVG, PATJ, PATL1, PATL2, PAX5, PBX4, PCBP2, PCDH9, PCDHGA12, PCF11, PCGF5, PCID2, PCNA, PCNX4, PCSK7, PCYT1A, PDCD11, PDCD4, PDCL3, PDE12, PDE4A, PDE4B, PDE6D, PDE7A, PDS5A, PELI1, PEX3, PFDN5, PFKP, PFN1, PGAP1, PHACTR1, PHC3, PHF14, PHF20, PHF23, PHF3, PIAS4, PIGH, PIK3CG, PIK3IP1, PIKFYVE, PINX1, PIP4K2A, PIP5K1A, PKHD1L1, PKIB, PKM, PKN2, PLAA, PLAC8, PLCG2, PLD4, PLEK, PLEKHA3, PLEKHG7, PLEKHJ1, PLRG1, PMAIP1, PMEPA1, PNISR, PNOC, PNPLA5, PNPLA8, PNPT1, PNRC1, PNRC2, POC1B-GALNT4, POGK, POGLUT2, POLE4, POLR1F, POLR2A, POLR2J3, POLR2M, POLR3K, POU2AF1, POU2F2, PPAN, PPARGC1B, PPID, PPIG, PPIL3, PPM1B, PPM1G, PPM1K, PPME1, PPP1CB, PPP1R11, PPP1R14B, PPP1R15A, PPP1R15B, PPP1R16B, PPP1R17, PPP1R2, PPP2R3C, PPP2R5C, PPP2R5E, PPP3CA, PPP3CC, PPP4R2, PPP4R3A, PPP6R1, PPTC7, PRCC, PRCD, PRDM2, PRDM4, PRDM8, PRIM1, PRKAA1, PRKAG2, PRKAR2A, PRKCB, PRKCSH, PRKRA, PRMT6, PRMT9, PRP4K, PRPF18, PRPF4, PRRC2C, PSAPL1, PSMA2, PSMA6, PSMB9, PSMC6, PSME3IP1, PSMG2, PTBP2, PTBP3, PTCD3, PTCRA, PTDSS1, PTEN, PTGER4, PTK2B, PTMA, PTPN1, PTPN22, PTPN6, PTPN7, PTPRC, PTRHD1, PURA, PVRIG, PYCR2, PYURF, QRICH1, QTRT1, RAB11FIP1, RAB22A, RAB30, RAB3IP, RAB5B, RAB8B, RABGAP1L, RABL3, RAC2, RACK1, RAD1, RALGAPA1, RAMAC, RAN, RANBP2, RASA2, RASAL3, RASD1, RASGEF1B, RASGRF1, RASGRP1, RASGRP2, RASGRP3, RASSF2, RASSF3, RASSF5, RAVER1, RBM23, RBM38, RBM39, RBM4, RBM48, RBM5, RBM8A, RBMXL1, RCC1L, RCOR1, RCSD1, RDH13, RDH14, RDH5, REC8, REL, RELT, REPIN1, RESF1, RET, REV3L, RFX1, RGPD5, RGS1, RGS13, RGS19, RGS2, RGS7, RHBG, RHEX, RHOF, RHOH, RIC3, RIC8A, RIF1, RILPL2, RIOK1, RIPOR2, RIT1, RLN2, RMC1, RMND5B, RMP64, RNASE6, RNASET2, RNF10, RNF111, RNF114, RNF139, RNF166, RNF185, RNF220, RNF34, RNF6, RNFT1, RNGTT, RNMT, RNPS1, RPA1, RPA2, RPA3, RPAP2, RPF1, RPL10A, RPL11, RPL12, RPL13, RPL13A, RPL14, RPL15, RPL17, RPL18, RPL18A, RPL19, RPL21, RPL22, RPL22L1, RPL23, RPL23A, RPL24, RPL26, RPL27, RPL27A, RPL28, RPL29, RPL3, RPL30, RPL31, RPL32, RPL34, RPL35, RPL35A, RPL36, RPL36AL, RPL37, RPL37A, RPL38, RPL4, RPL41, RPL5, RPL6, RPL7, RPL7A, RPL8, RPL9, RPLP0, RPLP1, RPLP2, RPP30, RPS10, RPS11, RPS12, RPS13, RPS14, RPS15, RPS15A, RPS16, RPS17, RPS18, RPS19, RPS2, RPS20, RPS21, RPS23, RPS24, RPS25, RPS27, RPS27A, RPS28, RPS29, RPS3, RPS3A, RPS5, RPS6, RPS6KA5, RPS7, RPS8, RPS9, RPSA, RRAGA, RRAS2, RRN3, RRP1, RRP1B, RRP8, RSBN1L, RSL1D1, RSL24D1, RSPRY1, RSRC2, RSRP1, RTCA, RTF2, RUBCN, RUBCNL, RUNX2, RUNX3, S100Z, S1PR4, SAFB, SAFB2, SAMD4A, SAMD9, SAMSN1, SAP30BP, SARAF, SBNO1, SCAF11, SCIMP, SCRN1, SCT, SDAD1, SDCCAG8, SDHAF2, SEC22C, SEC23B, SEC23IP, SEC61A2, SEC61B, SEL1L3, SELENOK, SELENOT, SELENOV, SELL, SEMA4D, SEMA7A, SENP5, SEPHS1, SERGEF, SERP1, SERPINB9, SESN3, SESTD1, SET, SETBP1, SETD2, SETD5, SF1, SF3B1, SFPQ, SFT2D2, SH2B1, SH2B2, SH2B3, SH2D3A, SH3PXD2A, SHD, SHFL, SHISA8, SHISAL2A, SIDT1, SIGLEC10, SIGLEC6, SIKE1, SIN3A, SINHCAF, SIRAL2, SIT1, SKA2, SKAP2, SKIL, SLAMF6, SLAMF7, SLBP, SLC12A3, SLC15A4, SLC16A3, SLC17A3, SLC18A2, SLC25A17, SLC25A22, SLC25A36, SLC25A4, SLC2A3, SLC32A1, SLC35D1, SLC35F2, SLC35F3, SLC38A1, SLC38A12, SLC71A1, SLC7A5, SLFNL1, SMAP2, SMARCAL1, SMARCB1, SMARCC1, SMCHD1, SMDT1, SMG1, SMG9, SMIM14, SMIM5, SMKR1, SMPD3, SMYD3, SNN, SNRNP35, SNRNP40, SNRNP70, SNRPA1, SNRPN, SNU13, SNX1, SNX13, SNX17, SNX2, SNX20, SNX22, SNX29, SNX5, SNX8, SNX9, SOCS1, SOX4, SP100, SP110, SP140, SPATS2, SPDYE16, SPI1, SPIB, SPINK2, SPINT2, SPMIP7, SPNS3, SPRR1B, SPSB2, SPTAN1, SRFBP1, SRGN, SRP72, SRPRA, SRRD, SRSF1, SRSF10, SRSF2, SRSF5, SRSF7, SS18L2, SSH2, SSPN, ST3GAL2, ST8SIA4, STAG3, STAMBPL1, STAP1, STARD3, STAT4, STAT6, STIM2, STK17A, STK17B, STK38, STK4, STRBP, STX18, STX5, STX8, STXBP2, STXBP3, SUGT1, SULF2, SUN1, SUPT7L, SUPV3L1, SUSD3, SUZ12, SWAP70, SYCP3, SYK, SYMPK, SYNCRIP, SYNGR1, SYNGR2, SYT2, SYTL1, SYTL3, TAC1, TACC1, TADA2A, TAF12, TAF13, TAF15, TAF1D, TAF4B, TAF6, TAF7, TAF8, TAGAP, TAGLN2, TAMALIN, TANK, TAP2, TAPBP, TARDBP, TAS1R3, TASOR, TATDN2, TATDN3, TBC1D10C, TBC1D15, TBCB, TCF4, TCF7, TCL1A, TCOF1, TCTN3, TENT5C, TEPSIN, TERF2IP, TES, TEX9, TFAM, TFDP2, TFEB, TFEC, TGDS, TGFB1, TGIF2, TGS1, THAP11, THAP5, THAP7, THEMIS2, THOC5, TIAM2, TIMM10B, TIPARP, TLE3, TLK2, TLR10, TLR6, TM2D1, TM9SF4, TMC6, TMC8, TMED4, TMED8, TMEM120B, TMEM131L, TMEM134, TMEM138, TMEM154, TMEM156, TMEM18, TMEM218, TMEM242, TMEM243, TMEM248, TMEM263, TMEM273, TMEM60, TMEM62, TMEM80, TMEM87A, TMEM9B, TMF1, TMIGD2, TMPO, TMUB1, TMUB2, TNFAIP8, TNFRSF13B, TNFRSF13C, TNFRSF17, TNFRSF1B, TNFSF15, TNFSF9, TNIP2, TNR, TNRC6B, TOB2, TOMM7, TOP1MT, TOP2B, TOPBP1, TOPORS, TOR1A, TOR2A, TOX, TOX4, TPP2, TPT1, TRA2A, TRAF3, TRAF3IP3, TRAF5, TRAPPC8, TRIM22, TRIM33, TRIM38, TRIM61, TRIP11, TRIR, TRMT10C, TRMT11, TRMT13, TRMT2A, TRMT61B, TRPV3, TSEN54, TSLIG3B, TSPAN13, TSPAN5, TSPYL1, TTC14, TTC21A, TTC24, TTC27, TTC33, TTC9C, TTLL4, TTN, TTPAL, TUBA1A, TUBA4A, TUBGCP2, TXLNB, TXNDC11, TXNDC15, TXNIP, TXNL4B, U2AF1, U2AF2, UBA52, UBAC2, UBAP1, UBAP2L, UBC, UBE2D2, UBE2D3, UBE2E1, UBE2E2, UBE2G1, UBE2I, UBE2N, UBE3D, UBE4B, UBIAD1, UBL7, UBN1, UBR5, UBTF, UBXN1, UBXN7, UCKL1, UCP2, UGT8, UMAD1, UNC45A, UNC79, UPF2, UPK3BL1, UQCC4, UQCRHL, USE1, USP10, USP14, USP15, USP22, USP36, UTP6, UVRAG, VAMP1, VAMP2, VAMP4, VAPB, VARS2, VASH2, VASP, VAV1, VAV3, VCPKMT, VIPR2, VMA22, VOPP1, VPREB3, VPS26A, VPS33A, VPS37B, VPS4A, VRK3, VTA1, VWA2, WAC, WARS2, WASHC3, WDFY2, WDFY4, WDR11, WDR17, WDR33, WDR45B, WDR55, WDR74, WDR83, WIPF1, WNT10A, WNT16, WSB1, WTAP, XCR1, XKR6, XPA, XPC, XPO1, XRCC5, XRN2, XRRA1, YBEY, YIPF4, YJU2, YPEL5, YWHAZ, ZBED6, ZBP1, ZBTB1, ZBTB10, ZBTB16, ZBTB18, ZBTB24, ZBTB25, ZBTB32, ZBTB37, ZBTB4, ZC3H12A, ZC3H15, ZC3HAV1, ZCCHC7, ZDHHC4, ZDHHC5, ZFAND1, ZFAND2B, ZFAT, ZFP36, ZFP36L2, ZFYVE16, ZMYM2, ZMYND8, ZNF10, ZNF12, ZNF14, ZNF141, ZNF165, ZNF22, ZNF226, ZNF267, ZNF296, ZNF318, ZNF32, ZNF322, ZNF331, ZNF33A, ZNF397, ZNF408, ZNF430, ZNF431, ZNF439, ZNF451, ZNF506, ZNF549, ZNF562, ZNF576, ZNF592, ZNF622, ZNF638, ZNF639, ZNF652, ZNF675, ZNF770, ZNF790, ZNF791, ZNF883, ZNF891, ZNF90, ZNF92, ZNHIT2, ZNHIT3, ZNRD2, ZRANB2, ZSCAN9, ZSWIM7
